Paper: PMC9217964
Gene lists read by software from the paper's tables and supplementary files (Rummagene). Names were converted to human gene symbols, whatever the organism studied; row order is not kept.

Column: bqac079.nxml--Gene
Caption: using PrecisionPLUS qPCR Master Mix containing SYBR green (Primer Design, Camberly, UK). cDNA, primers (**Table 1**)  Primers for qPCRCHRNA5CHRNA3CHRNB4CHRNB2CHRNA4CHRNA7Rpl13a
Genes (6): CHRNA3 CHRNA4 CHRNA5 CHRNA7 CHRNB2 CHRNB4
